Paper: PMC6877402
Source: Rummagene, which extracts columns of genes from supplementary tables. Genes are given as human symbols even where the study used another organism, and not in the table's order.

Column: jcbn19-48.nxml--Target
Caption: cDNA was also synthesized from RNA that had been harvested from MRC-5 SV**1**  Sequences of the primers used for gene expression analysesVDRCYP27A1CYP2R1CYP27B1αSMACOL1A2SPP1IL-1βACTBGAPDHTGF-β1IL-1 β
Genes (8): ACTB, CYP2R1, CYP27B1, VDR, CYP27A1, GAPDH, SPP1, COL1A2
